Source: Rummagene, which extracts columns of genes from supplementary tables. Genes are given as human symbols even where the study used another organism, and not in the table's order.

Genes (13): SFTPA1, SCN5A, TTN, SFTPC, RYR2, GATA4, CA1, RBFOX3, CA3, PVALB, SFTPB, BDNF, SFTPD
Column: v1.xml-Table_1-cell_types

Genes (13): EDN1, AIF1, SLC1A2, AQP4, GFAP, KCNA5, ACTA1, MYOCD, SRF, KCNJ8, TAGLN, BMPR2, KCNS3
Column: v1.xml-Table_1-anatomical_regions

Genes (15): CDH1, OLIG2, VCAM1, AIF1, CFTR, GFAP, PECAM1, KDR, CXCL8, SLC1A2, SCGB1A1, SFTPC, CDH5, NOS3, GDNF
Column: v1.xml-Table_1-Unnamed_3

Genes (15): FGF7, CFHR1, CNP, FGF10, MOG, FGFR1, MBP, OLIG2, CSPG4, FGF2, TGFB1, FGF23, FGF21, MYOCD, GATA4
Column: v1.xml-Table_1-Unnamed_4

Genes (15): CBLN1, ABCA3, FOXJ1, MYH7, ADRB1, CACNA1A, ATP1A1, TP53INP2, ATXN1, FOXF1, FOXQ1, ATXN2, MYBPC3, GRID2, NPPB
Column: v1.xml-Table_1-Unnamed_5

Genes (14): GRIA1, PVALB, CYP2F1, NPPA, SFTPB, SCGB1A1, MYL4, GJA5, CA3, HCN4, NPPB, CA1, KCNRG, BDNF
Column: v1.xml-Table_1-Unnamed_6

Genes (15): PROM1, HAND2, PLEK2, ACKR5, DSG2, BDNF, TBX1, PLSCR2, PIANP, OLIG2, PKP2, TH, NPPB, GFAP, COL15A1
Column: v1.xml-Table_1-Unnamed_7

Genes (15): SCGB3A2, SLC17A6, SMN1, SLC6A4, HCN4, GJC1, NPPA, MUC5B, PVALB, MUC5AC, CALB1, ADRB1, SCGB1A1, CYP2S1, GJA5
Column: v1.xml-Table_1-Unnamed_8

Genes (20): SLC17A5, SMAD7, ACTA1, TM6SF2, COL1A1, TIMP1, POSTN, FN1, KIF21A, HPS4, TGFB1, SMAD3, SAMSN1, PNPLA3, IFNL3, GPT, HPS1, CCN2, LGALS3, SMAD2
Column: v1.xml-Table_2-fibrosis

Genes (20): BECN1, BCL2L1, BAX, CASP9, FASLG, TP53, PARP1, AKT1, XIAP, CYCS, CASP7, CASP3, PDCD1, FAS, BCL2, MCL1, TNFRSF10B, TNFSF10, CASP8, ANXA5
Column: v1.xml-Table_2-cell_death

Genes (20): IL1B, IL1A, IL1RN, IL10, HMGB1, IL33, IL18, CCL2, ICAM1, IL6, TNF, IL17A, VCAM1, RNASE3, SELE, TLR4, NLRP3, CRP, CXCL8, CCL5
Column: v1.xml-Table_2-inflammation

Genes (20): SHBG, APOA5, PPARA, SAMSN1, FABP4, ADIPOQ, CLCNKB, NAMPT, RARRES2, INS, ETV3, SLC12A3, HSD11B1, GPT, RETN, APOB, PPARG, LEP, CRP, RBP4
Column: v1.xml-Table_2-metabolic_syndrome

Genes (20): NFE2L2, GPX1, CAT, CYBB, NOX4, CASP3, PRDX5, KEAP1, PARK7, NQO1, SOD1, HMOX1, GCLC, PON1, GSTK1, SOD2, TXN, SOD3, GSR, OGG1
Column: v1.xml-Table_2-oxidative_stress

Genes (20): DNAJB2, ATXN3, RNF5, IAPP, HSF1, HTT, SOD1, P4HB, SNCA, PRNP, CANX, CFTR, DNAJB1, TARDBP, TTR, ATXN1, HSPA4, HSPA5, HSPA8, ZFAND2A
Column: v1.xml-Table_2-protein_misfolding

Paper: PMC6606054
